Paper: PMC12559565 (part 2 of 2)
Gene lists read by software from the paper's tables and supplementary files (Rummagene). Names were converted to human gene symbols, whatever the organism studied; row order is not kept.

Column: 12672_2025_3673_MOESM4_ESM.xlsx-Sheet1-Table_S3_Differentially_expressed_genes_in_GSE168009_dataset_between_the_benefit_and_no-benefit_of_RT_groups
Genes (2034): AAR2 ABCA13 ABCA7 ABCB11 ABCC11 ABCC5 ABCD4 ABHD16A ABHD17A ABHD17B ABHD3 ABHD4 ABHD8 ABI1 ABITRAM ABRACL ACAD9 ACE2 ACMSD ACOX3 ACSS2 ACTBL2 ACTN1 ACTR3C ACTRT3 ACVR2A ACY3 ACYP2 ADAM12 ADAM19 ADAMTS12 ADAMTS16 ADAMTS3 ADAP1 ADAR ADCK1 ADGRF1 ADGRF4 ADGRL3 ADI1 ADIPOR1 ADK ADRB1 AGER AGL AHDC1 AHNAK2 AIFM3 AIM2 AIRE AKT1S1 ALDH16A1 ALDH1B1 ALDH4A1 ALDH5A1 ALDH9A1 ALS2 AMDHD2 AMELX AMFR AMPD3 ANAPC13 ANAPC2 ANKK1 ANKRD13A ANKRD18B ANKRD35 ANKS1A ANOS1 AP1B1 AP1G1 AP4E1 APAF1 APEX2 APOBEC3A APOBEC3A_B APOBEC3B APOBEC3C APOBEC3D APOBEC3F APOL1 APOL2 APOL3 APOL6 AQP3 ARF6 ARFGAP2 ARHGAP22 ARHGAP23 ARHGAP33 ARHGAP42 ARHGEF12 ARHGEF19 ARHGEF26 ARHGEF28 ARHGEF3 ARID1A ARID5B ARK2N ARL17B ARL6 ARMC5 ARPC2 ARRDC1 ARVCF ASB8 ASCC2 ASCL2 ASH2L ASPSCR1 ASS1 ATAT1 ATF3 ATF6 ATF6B ATF7IP2 ATG16L2 ATG2A ATG4A ATG4B ATMIN ATP10B ATP13A5 ATP1B3 ATP23 ATP2A1 ATP2B4 ATP5IF1 ATP6AP2 ATP6V0A2 ATP6V0D1 ATP6V1A ATP6V1B2 ATP6V1F ATP9A ATP9B ATPAF1 ATXN1 ATXN7 ATXN7L1 ATXN7L2 AUNIP AXL B3GALT4 B3GAT1 B3GNT8 B9D2 BACH1 BAD BANP BARD1 BBLN BBOX1 BBX BCAS3 BCKDHA BCL11A BCL2L11 BCL2L13 BCL6 BCOR BDKRB1 BICRA BID BLOC1S1 BLOC1S5 BLVRB BLZF1 BMP7 BMPR2 BORA BRCA1 BRD7 BRD9 BRF2 BROX BRPF3 BSG BTBD10 BTG3 BTN1A1 BTN3A1 BTN3A2 BTN3A3 C11orf16 C11orf24 C12orf56 C1orf21 C1orf52 C21orf91 C3orf52 C3orf80 C8orf88 C9orf152 C9orf85 CAB39 CACTIN CALML3 CAMK2D CAMSAP2 CAMSAP3 CAPN1 CAPN2 CAPNS2 CAPZA1 CARD6 CARF CARMIL1 CARMIL3 CASP1 CASP10 CASP2 CASP4 CASP8 CASTOR2 CBFA2T2 CBFB CBLB CBR3 CBX4 CBX7 CBX8 CC2D1A CC2D2A CCDC134 CCDC137 CCDC142 CCDC146 CCDC15 CCDC169-SOHLH2 CCDC22 CCDC24 CCDC28B CCDC61 CCDC88B CCDC97 CCHCR1 CCIN CCL17 CCN4 CCNO CCNYL1 CD200R1L CD274 CD46 CD47 CD68 CD83 CD8B CDC14C CDC42BPG CDC45 CDC6 CDC7 CDC73 CDCA7 CDH1 CDH17 CDH2 CDK11B CDK14 CDK18 CDK2 CDK5RAP2 CDKL2 CDKL5 CDKN2C CDT1 CEMP1 CENPC CENPF CENPL CENPP CENPQ CEP131 CEP192 CEP350 CEP72 CEP76 CEP85 CEP97 CERCAM CERS6 CERT1 CES2 CES4A CETN2 CFAP119 CFAP61 CFDP1 CFH CHAC2 CHAF1A CHD3 CHD6 CHD9 CHEK2 CHFR CHIT1 CHKB CHMP4A CHST9 CIC CIDEB CILP2 CIMIP2A CIRBP CISH CKM CLCA2 CLCA4 CLCN1 CLCN7 CLEC16A CLHC1 CLIP4 CLMP CMIP CMKLR2 CMTR1 CNDP2 CNNM4 CNOT1 CNOT3 CNOT9 CNP CNPPD1 CNST CNTLN CNTNAP3 COG4 COL11A1 COL12A1 COL1A1 COL1A2 COL3A1 COL5A2 COL6A3 COL8A1 COMTD1 COPS7B COQ4 COQ5 COQ7 COQ9 CORO1B CORO2A COX4I1 CPA6 CPEB3 CPOX CPS1 CPT1B CRAMP1 CRB2 CRB3 CREB1 CRISPLD1 CRKL CROCC CROT CRTC1 CRYBG3 CSAD CSF3 CSMD2 CSMD3 CSNK1A1L CSNK1G2 CSRP2 CST1 CSTA CSTB CTDSP1 CTNND1 CTRL CTTNBP2NL CTXN1 CUL3 CUX1 CXADR CXCR1 CYB5B CYFIP1 CYLD CYP2A7 CYP2B6 CYP2D6 CYP2D7 CYP2F1 CYP39A1 CYP3A5 CYP4X1 CYTH2 D2HGDH DAB2IP DACT1 DAPK2 DAPL1 DAPP1 DBF4B DBNL DCAF11 DCAF6 DCST2 DCXR DDB2 DDR1 DDR2 DDX17 DDX19A DDX27 DDX28 DDX3X DEDD DEF6 DENND1B DENND2B DENND2C DEPDC4 DEPDC5 DGCR2 DGCR6 DGCR8 DGKA DGKH DHDDS DHFR2 DHTKD1 DHX38 DHX8 DIO1 DIO2 DIP2A DIP2B DIPK2A DIS3 DIS3L2 DKK4 DLG1 DMAP1 DMBT1 DMPK DNAAF8 DNAH6 DNAJB11 DNAJC13 DNAJC5 DNAL4 DNASE1 DOLPP1 DONSON DOT1L DPF2 DPYD DPYSL2 DPYSL3 DR1 DRC4 DRD4 DSEL DSN1 DSTYK DTL DTX2 DTX3L DUSP11 DUSP22 DYNC1LI2 DYNLL1 DYNLT4 DYRK1A E2F3 E4F1 EAF2 ECHDC2 ECSCR EDAR EDARADD EDC4 EED EEF2K EEFSEC EEIG1 EFEMP2 EFS EGFL8 EGLN3 EGR1 EHF EHMT1 EID2 EIF2B5 EIF4E2 EIF4ENIF1 ELAVL2 ELF3 ELL EME2 EMILIN1 EMP3 EMSY ENC1 ENGASE ENO4 ENOX1 ENSA ENTREP2 EP300 EPB41L1 EPB41L4A EPHA4 EPHB3 EPHX2 EPHX3 EPX ERAL1 ERBB3 ERCC5 ERG ERG28 ERLIN2 ERP29 ESCO2 ESPL1 ESRP1 ESRP2 ESS2 ETAA1 ETFA ETFB ETNK2 ETV3 ETV7 EVA1A EVPL EVPLL EWSR1 EXD3 EXO1 EXOC1 EXOC3 EXOC3L1 EXOC6B EXOC8 EXPH5 EYA2 EYA4 F11R F2R FAAP100 FADS1 FADS2 FAHD1 FAHD2A FAM110A FAM110C FAM117B FAM120C FAM185A FAM20B FAM76A FANCA FANCE FANCM FAP FAR1 FARP1 FBN2 FBRS FBXL19 FBXL2 FBXL3 FBXO28 FBXO31 FBXO34 FEM1A FERMT2 FES FGD3 FGD6 FGF11 FGFR3 FGGY FHDC1 FHIP1A FHOD3 FIRRM FJX1 FKBP10 FKBPL FLAD1 FLRT1 FN1 FN3KRP FNDC4 FOS FOSB FOSL2 FOXA1 FOXC1 FOXC2 FOXD4L1 FOXE1 FOXK2 FOXL1 FOXO6 FOXQ1 FOXRED1 FOXRED2 FREM2 FRG2 FRMD4B FRMD8 FRRS1 FSD2 FSTL3 FTO FUBP3 FUT2 FUT6 FXYD3 FXYD5 FXYD7 FZD2 FZR1 GABARAPL2 GABPB2 GABRA3 GABRE GAL GALNS GALNT5 GANC GAPVD1 GARNL3 GAS1 GBP1 GBP2 GBP3 GBP4 GBP6 GCAT GCH1 GEN1 GFOD1 GGA1 GGA2 GGA3 GGACT GGNBP2 GID8 GIGYF2 GINS1 GINS2 GINS3 GINS4 GJB4 GLI3 GLIS1 GLIS2 GLT8D2 GLTP GLUL GM2A GMCL1 GMEB1 GMNN GMPR2 GNA11 GNG10 GNG13 GNG3 GNL1 GNL3L GOLGA6B GOLGA6L10 GOLGA6L9 GORAB GOT2 GPATCH1 GPATCH2 GPBAR1 GPC6 GPHRB GPN2 GPNMB GPR107 GPR15LG GPRC5C GPS1 GPSM2 GPT2 GRB14 GRB7 GRHL1 GRHL2 GRHL3 GRIK3 GRIPAP1 GRK2 GRM5 GRTP1 GSE1 GSS GSTM4 GTF2E1 GTF2H4 GTF2I GTF2IRD1 GTPBP1 GTPBP8 GULP1 GYG1 H1-10 H1-3 H1-4 H2AC11 H2AC15 H2AC18 H2AC20 H2AC21 H2AC6 H2AC7 H2BC12 H2BC15 H2BC17 H2BC9 H3-4 H4C1 H4C5 HACD2 HADHB HAPSTR1 HAS3 HAUS5 HBA1 HBA2 HBB HBG1 HBG2 HCAR3 HCCS HDAC1 HDAC5 HDGFL2 HEATR3 HECW1 HERC6 HES5 HFE HGS HHLA2 HIBCH HIKESHI HINFP HIP1R HJURP HK2 HLA-A HLA-E HMCES HMG20A HMG20B HMGA1 HMGN2 HMGXB4 HNRNPA3 HNRNPUL1 HOOK1 HOXA6 HOXD10 HOXD11 HPS3 HS3ST1 HSBP1 HSD11B1 HSD11B2 HSD17B4 HSDL2 HSF4 HSPA14 HSPA1A HSPB1 HSPBAP1 HSPE1-MOB4 HTR1D ICOSLG ID2 IDO1 IDUA IER2 IFI16 IFI27L1 IFI44 IFI6 IFITM10 IFNE IFT122 IFT46 IKBKB IKZF2 IL10RB IL18BP IL23A IL34 ILDR1 ILKAP IMPA1 IMPA2 INAVA ING5 INO80D INPP1 INTS6L INTS7 INTS9 IQANK1 IQCB1 IQCN IRF2BPL IRF9 IRX3 IRX5 IST1 ITCH ITFG1 ITGA5 ITGA6 ITIH6 ITPKC IZUMO1 JAK2 JARID2 JMJD7-PLA2G4B JUN JUNB KANK4 KANSL1 KAT8 KATNB1 KATNIP KBTBD11 KCNA6 KCNJ10 KCNJ12 KCNJ13 KCNJ15 KCNJ2 KCNK1 KCNK5 KCNMB3 KCNN4 KCTD3 KDM1B KDM2A KDM3A KDM4A KDM4B KDM5B KDM6A KIAA0513 KIAA1549 KIAA1671 KIF22 KIF26B KIR2DL4 KIZ KLF3 KLF4 KLF5 KLHDC4 KLHL12 KLHL13 KLHL20 KLHL21 KLHL3 KLHL36 KLRC1 KLRC3 KMT5A KNTC1 KPNA6 KPTN KRABD4 KRABD5 KREMEN1 KREMEN2 KRT10 KRT13 KRT15 KRT17 KRT19 KRT24 KRT31 KRTAP5-9 KYAT1 L3MBTL2 LAMB1 LAMP3 LASP1 LDAF1 LDHC LDLRAP1 LEMD3 LENG9 LEPR LGALS1 LGALS8 LGI3 LHB LIG1 LIN52 LIN7B LIPE LMCD1 LMLN LMO4 LMTK3 LONP2 LOX LOXL2 LPAR2 LRIG3 LRRC1 LRRC45 LRRC56 LRRC63 LRRC8A LRRC8B LRSAM1 LRTM1 LSM14B LYLDT1 LYN LYPLAL1 MAB21L3 MADD MAGED2 MAGI3 MALRD1 MALT1 MAOA MAP1LC3B MAP3K1 MAP3K5 MAP3K8 MAP3K9 MAPDA MAPK6 MAPKAPK5 MAPKBP1 MARK1 MARK2 MARK3 MARK4 MARVELD3 MASTL MAT2A MATCAP1 MATN3 MAU2 MAX MBD4 MCF2 MCM2 MCM4 MCM5 MED14 MED16 MED24 MED25 MED26 MED27 MED29 MEF2A MEGF6 MEIS1 MEIS3 MET METRNL METTL15 METTL21A METTL22 METTL25B METTL4 METTL9 MFAP2 MFAP5 MFN1 MFSD1 MFSD11 MFSD2A MFSD6 MGME1 MICAL2 MICAL3 MID1 MID1IP1 MIDEAS MIDN MIER2 MIGA2 MINDY1 MINDY2 MIOS MIS18A MKNK1 MKNK2 MLLT1 MLLT10 MLLT11 MLLT6 MLYCD MMD MMP11 MMP13 MMP16 MMP2 MMP24 MMP3 MOB3C MON1B MORC3 MOV10 MOV10L1 MPHOSPH6 MPL MPND MPP7 MPZL2 MRE11 MREG MROH7 MRPL10 MRPL40 MRTFB MSRB1 MT1F MTA2 MTERF4 MTF1 MTF2 MTHFD1L MTHFS MTHFSD MTM1 MTMR3 MTNR1A MTR MTRR MTSS2 MTURN MUC12 MUC20 MUC21 MUC4 MX1 MX2 MXD1 MYCBP2 MYCL MYH10 MYL6B MYLIP MYNN MYO1H MYSM1 MZF1 NAA40 NAB1 NAB2 NADK2 NADSYN1 NAGK NAPA NARF NASP NBPF10 NBPF11 NBPF14 NBPF20 NBPF8 NBPF9 NCAPH2 NCBP1 NCK2 NCOA2 NCOA3 NCR1 NDC80 NDE1 NDRG2 NECTIN4 NEDD4 NEK8 NES NEURL2 NFATC2IP NFIA NFKBIZ NFYC NGFR NHERF1 NHSL3 NIBAN1 NID1 NIF3L1 NINL NIPAL2 NIPAL3 NIPBL NIPSNAP1 NKRF NLGN4X NLRC5 NMNAT3 NMRAL1 NMT1 NNMT NOL12 NOL3 NOP9 NOTCH2 NOX1 NPIPA8 NPL NPLOC4 NR1H2 NR4A2 NR6A1 NRL NRTN NSDHL NSUN3 NT5E NTM NUAK2 NUCB1 NUDT21 NUDT4 NUP133 NUP214 NUP93 NUTM1 OAS1 OAS2 OAS3 OAZ1 OBI1 ODF2L ODR4 OGN OMD OPA1 OR10G7 OR10K2 OR11H1 OR13C2 OR13C9 OR13F1 OR13H1 OR4F15 OR51I2 OR5K1 OR7D2 OR9A4 ORAI2 ORC6 ORM1 OS9 OSBPL1A OSBPL2 OSBPL9 OSER1 OSR2 OTUD7B OTULIN P2RX2 P2RX4 P2RX6 P2RY1 P3H3 P4HA3 PAAF1 PABIR3 PADI1 PADI3 PAK1 PAK6 PALMD PALS1 PANK2 PANK4 PAPOLG PAPPA PARD6A PARD6B PARP12 PARP14 PARP8 PARP9 PASK PATJ PAWR PAX9 PBX1 PCBD2 PCBP1 PCCA PCDH7 PCDHA3 PCDHGB5 PCF11 PCLAF PCMTD2 PCNT PCP4L1 PCYT2 PDE6G PDGFC PDIA2 PDIK1L PDK2 PDK3 PDLIM7 PDP2 PDPK1 PDXK PDZD2 PEBP1 PER3 PEX13 PEX39 PFKL PGAM2 PGAP6 PGBD2 PHACTR4 PHAF1 PHF13 PHF2 PHF8 PHKB PHKG2 PHLPP1 PI4KA PI4KB PIAS1 PIAS3 PIAS4 PIBF1 PICK1 PIGA PIK3C2B PIK3IP1 PIK3R1 PIK3R3 PIK3R6 PIM1 PIP4K2C PIP4P1 PIP4P2 PIP5K1A PIP5K1C PISD PITHD1 PITX1 PKD1 PKN1 PKN2 PLA2G4B PLAAT4 PLCD4 PLCH2 PLD3 PLEKHA7 PLEKHD1 PLEKHF1 PLEKHF2 PLEKHH3 PLEKHM1 PLOD3 PLPBP PLPP4 PLSCR1 PLSCR4 PLXNA2 PLXNB2 PMAIP1 PMEL PMEPA1 PMF1 PML PNCK PNKP PNMA6A PNMA8A POC1B-GALNT4 POGLUT1 POGZ POLA1 POLA2 POLD3 POLQ POLR2C POP4 POPDC1 POSTN POTEI POU2F1 POU5F1B PPFIA3 PPIAL4G PPIE PPIL2 PPIP5K1 PPP1CB PPP1R10 PPP1R12B PPP1R13B PPP1R14A PPP1R15A PPP1R21 PPP1R37 PPP1R3E PPP1R3F PPP1R3G PPP1R7 PPP4C PPP4R1 PPP6C PRAG1 PRCC PRDM15 PRDM6 PRICKLE3 PRKACA PRKCE PRKCH PRKCI PRKD2 PRMT2IP PRMT6 PRMT7 PROSER3 PRPF38A PRPF6 PRR13 PRR7 PRRC2C PRRG2 PRRG4 PRRT4 PRSS12 PRSS23 PSD4 PSKH1 PSMB10 PSMD5 PTGR3 PTGS1 PTK2B PTPA PTPN1 PTPN14 PTPN20 PTPRF PTPRG PTPRN PTPRR PTPRS PTPRZ1 PTS PUS10 PXDN PYCR3 QSER1 QTGAL QTRT2 RAB10 RAB11FIP1 RAB21 RAB25 RAB27B RAB2B RAB34 RAB3GAP2 RAB5B RAB5IF RAB7A RABEP2 RABGAP1 RABGAP1L RABIF RABL2A RABL2B RABL6 RAD51B RAD54L RAE1 RAI1 RALGPS2 RALY RANBP10 RANBP9 RAPGEFL1 RAPH1 RARG RASGRF2 RASSF5 RASSF9 RBBP4 RBBP8 RBCK1 RBFOX2 RBL2 RBM10 RBM15 RBM20 RBM47 RC3H1 RCBTB1 RCOR1 RCOR3 RDH5 RECQL5 REL RELCH REN RETSAT REXO4 RFC5 RFWD3 RGL2 RGS1 RGS12 RGS2 RGS4 RHEX RHOT1 RHOT2 RHOU RIC1 RING1 RIOK3 RIPK1 RIPK4 RIT1 RITA1 RLIG1 RMC1 RMI2 RNASEL RNF10 RNF103 RNF11 RNF114 RNF115 RNF169 RNF213 RNF31 RNF40 RNPEP RO60 ROGDI RP1 RP2 RPA1 RPAP2 RPF1 RPL39L RPP40 RPRD1B RPRD2 RPS6KA5 RPS6KC1 RPTOR RRAGB RREB1 RRM2 RSKR RSPRY1 RSRP1 RTF2 RTL8B RTN4RL2 RTP4 RTTN RUNDC1 RXRB S100A11 S100A8 S100A9 S100PBP S1PR5 SACK1B SACK1F SAMD10 SASH1 SAXO2 SAXO6 SCARA5 SCCPDH SCML1 SCO2 SCP2 SCPEP1 SDF2 SDHC SEC14L4 SEC22A SECTM1 SELENOP SEMA3D SEMA3F SEMA4C SEMA6D SENP2 SERINC5 SERPINB11 SERPINB13 SERPINB8 SERPINF2 SERTAD2 SESN3 SETD1B SETD6 SETDB1 SF3B3 SFI1 SFRP2 SFT2D2 SFXN3 SGF29 SGK1 SGPP2 SGSH SH2D1B SH2D4A SH3BGRL3 SH3BP1 SH3GL1 SH3GLB1 SH3PXD2A SH3YL1 SHANK1 SHC2 SHFL SHISAL1 SHMT1 SHPK SHROOM2 SIGLEC6 SIK2 SIPA1L2 SIRAL1 SIRT6 SIRT7 SKIC2 SKIDA1 SLC12A6 SLC15A2 SLC19A2 SLC1A3 SLC22A9 SLC23A3 SLC25A10 SLC25A12 SLC25A21 SLC25A27 SLC25A29 SLC25A35 SLC25A44 SLC26A11 SLC29A1 SLC2A5 SLC2A6 SLC2A8 SLC34A3 SLC35A2 SLC35A5 SLC35D1 SLC35F3 SLC36A4 SLC38A12 SLC39A4 SLC48A1 SLC49A4 SLC52A1 SLC52A2 SLC6A8 SLC6A9 SLC71A2 SLC7A6OS SLC7A8 SLC9A6 SLC9A7 SLC9A8 SLF1 SLFN5 SLIT2 SLK SLMAP SMAD3 SMARCAL1 SMARCB1 SMC1A SMC5 SMG7 SMIM5 SMN1 SMOC1 SMUG1 SNAP29 SNAP47 SNAPC1 SNAPIN SNRPA SNTB2 SNURF SNX11 SNX2 SNX30 SOX13 SOX2 SOX6 SP1 SP100 SP110 SP140L SP8 SP9 SPACA4 SPACA5 SPANXD SPARC SPAST SPATA25 SPC25 SPDYE1 SPDYE8 SPEN SPG7 SPIDR SPOUT1 SPPL2B SPRR2F SPRR3 SPRR4 SPRTN SPRYD4 SPSB1 SPSB3 SPTAN1 SRCAP SRD5A3 SRGAP2 SRP9 SRRD SRRM1 SRRM5 SRSF3 SRSF5 SS18L1 SSBP2 SSBP3 SSX2IP STARD3NL STARD5 STAT1 STAT2 STAT5A STAT6 STIL STIMATE STIMATE-MUSTN1 STK11IP STMN3 STON2 STRA8 STRADA STRADB STRIP1 STX16 STX17 STX3 STX5 STXBP6 SUCO SUDS3 SULF1 SUN2 SUPT6H SUSD4 SUV39H2 SWAP70 SYDE2 SYK SYNE3 SYNM SYT15 SYTL1 SZT2 TAB3 TACSTD2 TAF11 TAF1B TAF1C TAF6L TAP1 TAPBP TAPBPL TARS2 TAS2R9 TBC1D10B TBC1D13 TBC1D15 TBC1D22B TBCB TBX1 TBX18 TCF21 TCF25 TCHP TCP10L TCP11 TDRD7 TEAD3 TENM3 TENT5B TEPSIN TERF2IP TESK2 TET2 TFAP2A TFAP2C TFG TFIP11 TGFB1I1 THAP11 THAP7 THAP8 THTPA THY1 TIA1 TICRR TIMELESS TIMMDC1 TIPARP TIPE1 TJP2 TK1 TLE4 TLR5 TM9SF1 TMC6 TMEM117 TMEM143 TMEM158 TMEM163 TMEM170A TMEM181 TMEM218 TMEM234 TMEM260 TMEM263 TMEM41A TMEM45B TMEM54 TMEM95 TMOD2 TMPPE TMPRSS11D TMPRSS2 TMPRSS4 TMPRSS9 TMTC1 TNFAIP2 TNFAIP6 TNFRSF21 TNKS TNNT1 TNRC6A TNRC6B TOGARAM2 TOM1 TOP3B TOX4 TP53BP2 TP63 TP73 TPM2 TPP2 TPRG1 TPST2 TRA2A TRADD TRAFD1 TRERF1 TREX2 TRIM22 TRIM26 TRIM29 TRIM38 TRIM5 TRIM56 TRIM62 TRIM9 TRIOBP TRIP12 TRIP4 TRMT1L TRPM6 TSC1 TSC2 TSC22D2 TSC22D3 TSC22D4 TSEN15 TSPAN32 TSPAN5 TTC12 TTC22 TTC7A TTC9 TTF2 TTLL10 TTLL5 TUBGCP5 TUFT1 TULP2 TVP23C TXLNA TXNIP TYMP UBA6 UBE2E3 UBE2F UBE2I UBE3B UBN1 UBQLN2 UCK1 UCP1 UFSP1 UGCG UGT1A7 UHRF1 UPF1 USP10 USP11 USP17L19 USP18 USP20 USP25 USP3 USP37 USP40 USP49 USP53 VAC14 VARS2 VAV3 VCAN VEGFA VGLL3 VIM VPS11 VPS13D VPS25 VPS37C VPS45 VPS4A VPS4B VPS52 VPS8 VPS9D1 VRK2 VRK3 VWA5B2 VWCE WDCP WDPCP WDR24 WDR25 WDR37 WDR44 WDR47 WDR54 WDR59 WDR70 WDR72 WDTC1 WEE1 WHR1 WHRN WIPF2 WNK1 WNT2 WNT3A WNT4 WNT6 WNT7B WNT9A WWOX WWP2 XAF1 XKR8 XPNPEP3 XRCC1 XRCC5 YJU2B YPEL5 YTHDC1 YTHDF2 YTHDF3 YY1AP1 ZBTB22 ZBTB34 ZBTB7B ZBTB9 ZC3H11A ZC3H18 ZC3H4 ZCCHC14 ZCCHC17 ZCCHC2 ZDHHC13 ZDHHC5 ZER1 ZFAND2B ZFHX3 ZFP1 ZFP14 ZFP36 ZFYVE26 ZFYVE9 ZKSCAN3 ZKSCAN5 ZKSCAN8 ZMYM4 ZNF10 ZNF138 ZNF142 ZNF177 ZNF181 ZNF211 ZNF221 ZNF222 ZNF227 ZNF230 ZNF234 ZNF250 ZNF263 ZNF264 ZNF273 ZNF274 ZNF28 ZNF283 ZNF320 ZNF324B ZNF326 ZNF331 ZNF35 ZNF354C ZNF362 ZNF382 ZNF383 ZNF395 ZNF398 ZNF404 ZNF407 ZNF416 ZNF420 ZNF426 ZNF431 ZNF440 ZNF45 ZNF460 ZNF469 ZNF480 ZNF513 ZNF525 ZNF527 ZNF530 ZNF532 ZNF552 ZNF554 ZNF557 ZNF561 ZNF562 ZNF57 ZNF571 ZNF573 ZNF576 ZNF584 ZNF585A ZNF585B ZNF586 ZNF592 ZNF600 ZNF611 ZNF613 ZNF614 ZNF615 ZNF641 ZNF646 ZNF649 ZNF658 ZNF670 ZNF678 ZNF687 ZNF713 ZNF724 ZNF74 ZNF747 ZNF750 ZNF764 ZNF805 ZNF81 ZNF83 ZNF836 ZNF841 ZNF845 ZNF879 ZNF891 ZNFX1 ZNRF1 ZNRF2 ZSCAN9 ZSWIM4 ZXDC ZYG11A

Column: 12672_2025_3673_MOESM7_ESM.xlsx-Sheet1-Table_S6_A_total_of_130_potential_prognostic_factors_screened_by_univariate_Cox_regression
Genes (130): ABCD2 ACAP1 ADGRF4 AGAP2 AIF1 AKNA APOBEC3G APOBEC3H ARHGAP25 ARHGAP45 ARHGAP9 BIN2 BTLA C1orf54 CALML3 CCL5 CCR2 CCR7 CD2 CD247 CD27 CD300LF CD37 CD3D CD3E CD3G CD48 CD5 CD6 CD79B CD8A CLEC2D CST7 CXCL9 CXCR3 CXCR6 CYBB CYTIP DOK3 DUOXA1 ELMO1 ETV7 FCMR FOXP3 FUT7 GPR171 GRAP2 GZMK GZMM HLA-DQA1 IFI16 IFI30 IGSF6 IL10RA IL12RB1 IL16 IL2RA IRF4 ITK ITM2A JAK3 JAKMIP1 KCNA3 KLHL6 KLRD1 LAPTM5 LAX1 LCK LILRB4 LST1 LY9 MAP4K1 MS4A6A MYO1F NCF1 NFAM1 NLRC3 NLRC5 P2RY10 P2RY13 P2RY8 PARP15 PILRA PLA2G2D PLA2G7 PLCB2 PLEKHO2 PPP1R16B PRAM1 PRKCB PSTPIP1 PTCRA PTPN7 PYHIN1 RAB33A RASAL3 RASGRP2 RASSF4 RCSD1 RHOH SAMSN1 SCML4 SDC1 SELL SELPLG SEPTIN1 SH2D1A SIGLEC1 SIGLEC10 SIT1 SLA2 SLAMF1 SLAMF6 SLC15A3 SNX20 SP110 SP140 TBC1D10C TBX21 TESPA1 TFEC TIGIT TNFSF8 TTC24 TUBB6 TYROBP UBASH3A WAS ZAP70 ZNF831
